Source: Rummagene, which extracts columns of genes from supplementary tables. Genes are given as human symbols even where the study used another organism, and not in the table's order.

Genes (7): CAT, GPX1, MT-CO1, POU5F1, PPARA, PPIA, SDHB
Column: IJSC-13-394.nxml--Genes

Paper: PMC7691862
